Paper: PMC3797388
Gene lists read by software from the paper's tables and supplementary files (Rummagene). Names were converted to human gene symbols, whatever the organism studied; row order is not kept.

Column: fpls-04-00405.nxml--Human
Caption: Table **1**  Major factors involved in DNA double strand break signaling and repair and telomere protection in budding yeast, human and Arabidopsis thalianaMre11/Rad50/Nbs1ATRATMH2AXn.i.BRCA1BRCA2COM1ATRIPRAD9/RAD1/HUS1RPARAD51RAD51 paralogs: (RAD51B/C/D/XRCC2/XRCC3)RAD52 (2 genes)ERCC1XPFEXO1KU70/KU80LIG4XRCC4XRCC1PARP1PARP2n.o.POT1A/POT1BCTC1STN1TEN1
Genes (25): ATM, ATR, ATRIP, BRCA1, BRCA2, CTC1, ERCC1, ERCC4, EXO1, H2AX, LIG3, LIG4, PARP1, PARP2, POT1, PRKDC, RAD51, RAD52, RIF1, STN1, TEN1, TERF1, TPP1, XRCC1, XRCC4

Column: fpls-04-00405.nxml--Arabidopsis_thaliana
Genes (18): ATM, ATR, ATRIP, BRCA1, BRCA2, CTC1, ERCC1, ERCC4, EXO1, H2AX, LIG4, PARP1, PARP2, RAD51, STN1, TEN1, XRCC1, XRCC4
